Paper: PMC6429830
Source: Rummagene, which extracts columns of genes from supplementary tables. Genes are given as human symbols even where the study used another organism, and not in the table's order.

Column: 13058_2019_1127_MOESM1_ESM.docx-0-Gene_Name
Caption: pDEST-V**1**  Table S1.. RTK plasmid library used for ERBB2 interaction screen. Table S2. Raw data for pertuzumab and lapatinib synergy assays. (DOCX 71 kb)
Genes (36): EPHA3, TYRO3, EPHA1, NTRK3, EPHA8, INSR, FGFR4, RYK, ROR2, FLT3, FGFR2, NTRK2, FGFR1, INSRR, DDR1, ALK, CSF1R, EPHB2, IGF1R, EPHB1, EGFR, EPHB4, STYK1, MET, MERTK, EPHA4, EPHB3, RET, EPHA5, FGFR3, EPHA2, NTRK1, DDR2, EPHB6, ROR1, PTK7
